Paper: PMC13305397 (part 1 of 5)
Source: Rummagene, which extracts columns of genes from supplementary tables. Genes are given as human symbols even where the study used another organism, and not in the table's order.

Column: sj-xlsx-2-cbm-10.1177_18758592261463305.xlsx-DEGs-Unnamed_1
Genes (2243): ABCA13, ABCC10, ABCC11, ABCD1, ABCD3, ABHD1, ABHD12, ABHD17B, ABI1, ABLIM2, ABRACL, ABTB2, ABTB3, ACAA2, ACAD10, ACAP2, ACBD3, ACOXL, ACP3, ACRV1, ACSL3, ACSL6, ACTR3, ADAM10, ADAM11, ADAM17, ADAMTS3, ADAMTS6, ADARB1, ADAT1, ADCY10, ADCY9, ADH4, ADK, ADNP, ADNP2, AEBP1, AEBP2, AFF2, AFG3L2, AGO2, AGTPBP1, AHNAK2, AKAP5, AKAP6, AKAP8, AKIRIN2, AKR1C1, AKR1C2, ALDH1A3, ALDH9A1, ALDOA, ALG5, ALOX15, ALPK1, AMDHD1, AMMECR1, AMN1, AMOTL1, AMZ2, ANAPC5, ANGPTL1, ANGPTL7, ANK1, ANK3, ANKFY1, ANKHD1, ANKHD1-EIF4EBP3, ANKIB1, ANKLE2, ANKRD11, ANKRD12, ANKRD36B, ANKRD37, ANKRD45, ANKS1A, ANO10, ANP32E, ANTXR2, ANXA1, ANXA2, ANXA7, AP1M1, AP1S3, AP2A2, AP3M1, AP4B1, AP5Z1, APBA2, APBB1IP, API5, APLNR, APOC2, AQP2, ARAP2, AREG, ARFGEF2, ARFGEF3, ARFIP1, ARHGAP11B, ARHGAP18, ARHGAP20, ARHGAP24, ARHGAP35, ARHGAP5, ARHGEF12, ARHGEF26, ARHGEF5, ARHGEF7, ARID5B, ARL11, ARL17A, ARL17B, ARL4A, ARL5B, ARL6IP1, ARL6IP4, ARL6IP6, ARMC1, ARMCX4, ARPC5L, ARPP19, ARPP21, ARTN, ASAP1, ASAP2, ASB6, ASCC2, ASIC1, ASIC5, ASPM, ATAD2, ATF5, ATF6B, ATG101, ATM, ATN1, ATOH7, ATOH8, ATP10D, ATP11A, ATP13A3, ATP1B1, ATP2A3, ATP2B3, ATP6V1A, ATP6V1B2, ATP6V1C1, ATP6V1C2, ATP6V1D, ATP8A2, ATP8B3, ATP8B4, ATR, ATXN3, AURKAIP1, AVL9, AXDND1, AXIN2, AZI2, AZIN1, B4GALT1, B4GALT3, B4GALT4, BACE2, BACH1, BAG3, BAGE, BAHD1, BANK1, BAZ1B, BAZ2A, BBIP1, BCAP29, BCAR3, BCAT2, BCHE, BCL6B, BCLAF1, BCOR, BEND7, BEST1, BICD2, BIRC3, BLACAT1, BLZF1, BMAL2, BMI1, BMP10, BMP2K, BNIP3, BNIP3L, BNIPL, BORCS6, BPGM, BRAF, BRF1, BRIX1, BRWD1, BTBD8, BTF3L4, BTLA, BUB1B, BUB3, BUD23, BZW1, C10orf62, C11orf96, C19orf25, C1D, C1GALT1, C1QTNF3, C1orf116, C1orf52, C1orf56, C20orf173, C21orf91, C2orf68, C2orf76, C2orf81, C3orf38, C4A, C4B, C4B_2, C5orf22, C5orf24, C5orf63, C6orf120, C6orf132, C6orf89, C7orf57, C8A, C8orf76, CA3, CAB39, CABLES1, CACNA1C, CACNA1I, CACNA1S, CACNA2D3, CACNB3, CACNG8, CADM3, CALB2, CALCR, CALHM5, CALM1, CALM2, CALM3, CALML4, CALU, CAMK2N1, CAMSAP1, CAPN14, CAPN2, CAPNS2, CAPRIN1, CAPZA2, CARD16, CARS2, CASP10, CASP14, CASZ1, CAVIN1, CBLL1, CCBE1, CCDC15, CCDC150, CCDC181, CCDC47, CCDC59, CCDC6, CCDC61, CCDC85C, CCDC88A, CCDC97, CCM2, CCNDBP1, CCNG1, CCNG2, CCNL1, CCNYL1, CCPG1, CCT8, CCZ1, CCZ1B, CD180, CD1C, CD24, CD2AP, CD44, CD46, CD48, CD5, CD58, CD83, CD84, CDADC1, CDAN1, CDC14C, CDC16, CDC20B, CDC23, CDC42BPA, CDC42BPB, CDC42EP3, CDC42SE2, CDC73, CDCA2, CDH1, CDH20, CDK1, CDK7, CDK9, CDKAL1, CDKL1, CDKL2, CDKL5, CDS1, CDX2, CDYL, CEACAM5, CECR2, CELF1, CELF2, CENPF, CEP120, CEP128, CEP15, CEP350, CEP41, CEP57, CEP78, CEP85L, CEP97, CERT1, CES2, CFAP91, CFC1, CFL2, CFLAR, CGA, CGB1, CGB3, CGB5, CGB7, CGB8, CGN, CGNL1, CHCHD7, CHD1L, CHDH, CHML, CHMP4C, CIDEC, CILP2, CIMIP4, CINP, CIRBP, CKM, CKMT1A, CKMT1B, CLCC1, CLCN3, CLCNKA, CLCNKB, CLDN15, CLDN23, CLDN6, CLEC2B, CLEC7A, CLIC5, CLINT1, CLIP1, CLIP3, CLK4, CLN8, CLPB, CLPX, CLTA, CLYBL, CMC4, CMTM6, CNDP2, CNIH1, CNKSR3, CNN3, CNOT8, CNPY2, CNST, CNTN1, CNTROB, COA5, COBLL1, COG3, COG6, COL12A1, COL26A1, COL4A3, COL5A1, COMMD3-BMI1, COMMD4, COMMD7, COMMD8, COPB2, COQ10A, CORO1A, COX20, COX7B, COX7C, CPEB2, CPEB4, CPT2, CR2, CRAMP1, CREB1, CREBL2, CREBRF, CREM, CRIPT, CRISP1, CRLS1, CRYAB, CRYBG3, CRYGS, CSF1, CSF2RA, CSMD1, CSN1S1, CSNK1A1, CSNK1G1, CSNK1G3, CSNK2A1, CSPG4, CSTB, CTDSPL2, CTNNAL1, CTSB, CTSL, CTTN, CTTNBP2NL, CUL3, CUL4B, CUL5, CWC22, CXADR, CXCL10, CXCL2, CXCL8, CXCL9, CXCR3, CYB5A, CYBB, CYCS, CYFIP1, CYLC1, CYLD, CYP2C9, CYP2S1, CYP3A4, CYP3A5, CYRIA, CYSLTR1, DAAM1, DAAM2, DACH1, DAG1, DAZ1, DAZ2, DAZ3, DAZ4, DCAF5, DCAF8, DCDC1, DCHS2, DCLK2, DCLRE1B, DCLRE1C, DCPH1, DCTN4, DCTN5, DCUN1D1, DDAH1, DDX10, DDX3X, DDX3Y, DDX50, DDX59, DDX60L, DEFB114, DEFB123, DEFB132, DELE1, DENND10, DENND2C, DENND4C, DENND6B, DENR, DEPP1, DERA, DESI2, DEUP1, DGCR2, DGKI, DHRS9, DHRSX, DHX34, DIAPH1, DICER1, DIMT1, DIS3, DKK4, DLG1, DLGAP1, DLL1, DLST, DMRTB1, DMXL1, DMXL2, DNAH7, DNAJA1, DNAJA4, DNAJB9, DNAJC16, DNAJC4, DNAJC5, DNAJC9, DNM1L, DOCK5, DOCK9, DOK6, DOT1L, DPH6, DPYD, DRAM2, DRC11, DRC2, DRC5, DRC8, DSG3, DSP, DSTN, DTHD1, DTWD1, DTYMK, DUS3L, DUSP10, DUSP16, DUSP23, DUSP6, DUT, DYNC1I2, DYNC2I1, DYNLL1, DYNLT3, DYRK1A, E2F2, E2F3, ECHDC1, ECHDC2, ECM1, EDEM1, EDEM3, EDN3, EEIG1, EFCAB14, EFCAB6, EFCC1, EHBP1L1, EHD3, EHF, EI24, EID1, EIF1AD, EIF1AX, EIF2AK3, EIF3G, EIF3J, EIF4A2, EIF4E, EIF4G2, EIF5, ELF3, ELFN2, ELK3, ELL2, ELOVL6, ELP1, EMB, EMC2, EML2, EMP1, ENAH, ENAM, ENO1, ENTPD6, EPB41L1, EPB41L3, EPB42, EPG5, EPHB2, EPM2AIP1, EPN3, EPPK1, EPS15L1, EPS8, EPS8L2, EPSTI1, EPYC, ERAP2, ERBB3, ERBIN, ERC1, ERCC1, EREG, ERN2, ERO1A, ERP44, ERRFI1, ESPL1, ESR1, ESR2, ESRP1, ESS2, ESYT2, ETFBKMT, ETFRF1, ETV1, EVA1A, EVI5, EVPL, EXOC7, EXOG, EXTL1, EYS, EZH1, EZH2, EZR, F2R, FAAP20, FABP4, FAM107A, FAM107B, FAM111A, FAM120A, FAM135A, FAM13B, FAM153A, FAM162A, FAM168B, FAM171B, FAM174B, FAM177A1, FAM178B, FAM181B, FAM217B, FAM221A, FAM3C, FAM9B, FAR1, FARP1, FARSA, FASN, FBXL14, FBXL15, FBXL3, FBXL6, FBXO28, FBXO30, FBXO32, FBXO34, FBXO36, FBXO8, FBXO9, FBXW2, FBXW7, FCER1G, FCGR2A, FCHO2, FEM1B, FER, FER1L5, FES, FEZ1, FEZ2, FGD4, FGF13, FGF7, FGFR1OP2, FGFR4, FHL1, FIGNL1, FKBP4, FKBP5, FLI1, FLOT1, FLT1, FMC1-LUC7L2, FMR1, FNBP4, FNDC3A, FNDC3B, FNDC4, FOSL2, FOXA1, FOXF1, FOXN3, FOXO4, FOXP1, FOXP2, FRMD4B, FRMD6, FRY, FRYL, FSBP, FSD1, FTL, FUS, FUT1, FUT6, FUT9, GABRQ, GALNT1, GALNT15, GALNT3, GALNT4, GALR2, GAREM1, GARIN1A, GARNL3, GAS2L1, GAS7, GATA1, GBE1, GCLM, GEMIN4, GFAP, GFM1, GFRA1, GGCX, GGN, GIMAP2, GINS2, GIPC2, GJB2, GJB6, GK, GLIPR2, GLP1R, GLRA3, GLRX3, GLS, GLTP, GLUD1, GLUD2, GLUL, GLYATL1, GLYR1, GMCL1, GMCL2, GMEB1, GMNC, GNA11, GNAI1, GNAI3, GNAZ, GNB1L, GNB4, GNE, GNG12, GNG2, GNL1, GNL3, GNRH2, GOLM2, GOLT1B, GORASP1, GORASP2, GP1BB, GPANK1, GPATCH2, GPC3, GPM6B, GPN3, GPR174, GPR37, GPR45, GPRC5A, GPSM2, GPSM3, GPX5, GRB14, GRHL2, GRHL3, GRIA1, GRIA3, GRIK2, GRIPAP1, GRK3, GRK4, GRP, GRPEL1, GSK3B, GSN, GSR, GSTM4, GTF2A1L, GTF2A2, GTF2H1, GTF3C2, GTPBP1, GTSE1, GUCA1B, GUCY1A2, GUF1, GUK1, GULP1, GUSB, H2AC11, H2AC12, H2AC13, H2AC14, H2AC15, H2AC16, H2AC17, H2BC1, H2BC5, H4C1, H4C11, H4C12, H4C13, H4C14, H4C15, H4C16, H4C2, H4C3, H4C4, H4C5, H4C6, H4C8, H4C9, HABP4, HACE1, HAO1, HAX1, HBE1, HCFC1, HDAC10, HDIP1, HECTD1, HECTD2, HELZ2, HEMGN, HERC6, HERPUD1, HEXB, HEXIM1, HEY1, HGSNAT, HHEX, HIC1, HIC2, HIGD1A, HIGD1B, HIPK3, HIVEP1, HIVEP2, HLA-DOA, HLA-DQB1, HLF, HMCN2, HMGCLL1, HMGN4, HNF1B, HNF4A, HNMT, HNRNPA2B1, HNRNPH1, HNRNPH3, HNRNPR, HOOK1, HOOK3, HOPX, HOXA10, HOXA13, HOXC5, HP1BP3, HPGD, HPSE, HS3ST1, HS6ST2, HSBP1L1, HSDL2, HSF5, HSP90AA1, HSPA13, HSPA14, HSPA4, HSPA9, HSPB1, HSPB7, HSPD1, HSPE1-MOB4, HSPH1, HTATSF1, HTR1E, HTR6, HTR7, HYPK, ID4, IDI1, IDS, IER3IP1, IFI44L, IFIH1, IFIT1, IFRD1, IGFBP5, IGFBP7, IKBIP, IKBKB, IKBKG, IKZF1, IL11RA, IL12RB2, IL1RAP, IL1RAPL1, IL31RA, IL36A, IL36RN, IL37, IL6ST, IL7, IL9R, ILDR2, ING3, INMT, INO80B, INO80C, INPP4B, INSIG1, INTS3, INVS, IPMK, IQCC, IQCE, IQCH, IQGAP1, IRAK2, IRAK3, IRF6, IRGQ, ISCA1, ITGA1, ITGA2, ITGA4, ITGA9, ITGAD, ITGB1, ITGB2, ITGBL1, ITPR2, ITPRID1, ITPRID2, ITSN2, IVD, IVL, JAK2, JAK3, JKAMP, JMJD1C, JMJD7-PLA2G4B, JMY, JPH2, JPH3, JUN, KALRN, KANK2, KANSL3, KAT14, KAT6B, KBTBD11, KBTBD2, KBTBD8, KCNA10, KCNAB1, KCNIP3, KCNK10, KCNK15, KCNK6, KCNN3, KCNQ3, KCTD1, KCTD12, KCTD9, KDM1B, KDM8, KHDRBS1, KIF1A, KIF2A, KIF9, KIN, KIR2DL1, KIR2DL2, KIR2DL3, KIR2DL4, KIR2DS1, KIR2DS2, KIR2DS4, KIR3DL1, KIR3DL2, KLF1, KLF10, KLF4, KLF8, KLHDC8A, KLHL12, KLHL15, KLHL21, KLHL28, KLHL32, KLHL8, KLK7, KMT2E, KNG1, KPNA1, KPNA2, KPNA6, KRAS, KREMEN1, KRT33B, KRT37, KRT40, KRT6A, KRT6B, KRTAP1-1, KRTAP4-1, KRTDAP, LACTB, LACTB2, LAG3, LAMC3, LAMP2, LANCL1, LAP3, LARP1, LARP4, LARP4B, LASP1NB, LATS1, LATS2, LAYN, LCN12, LDB3, LEMD2, LEMD3, LEPROTL1, LGALS8, LHFPL3, LIMA1, LIMK1, LIMS1, LIMS3, LIMS4, LIN7C, LMLN, LMNA, LMNTD1, LMO2, LOC102724200, LOX, LPCAT2, LPIN1, LPIN2, LRATD1, LRATD2, LRBA, LRP11, LRP3, LRRC1, LRRC25, LRRC37A3, LRRC69, LRRC71, LRRC74BNL, LRRFIP1, LRRFIP2, LSM14A, LSM14B, LSM2, LTBP1, LTN1, LUC7L, LUC7L2, LYNX1, LYPLAL1, LZTFL1, M6PR, MACROD2, MAFB, MAGEA10, MAGI1, MAGI3, MAK, MAL2, MALT1, MAMDC2, MAN1A1, MANSC1, MAOA, MAOB, MAP3K20, MAP4, MAP7, MAP9, MAPK13, MAPK9, MAPKAP1, MARK2, MARK3, MATR3, MBNL1, MBTD1, MBTPS2, MCF2, MCM10, MCM5, MCM6, MCMBP, MCRIP2, MCTP2, MDFIC, MECP2, MED11, MEDAG, MEF2A, MEIOC, MEIS1, MESP2, MET, METAP2, METTL17, METTL26, METTL27, METTL6, METTL8, METTL9, MEX3C, MFAP3, MFSD1, MGST2, MICAL2, MICU3, MIMS1, MINDY2, MINDY4, MIOS, MIS18BP1, MLF1, MMADHC, MMD2, MMP19, MMP27, MMP3, MOB1A, MOB4, MOBP, MPHOSPH6, MPP7, MRAS, MREG, MRO, MRPL30, MRPL39, MRPS10, MRPS31, MRS2, MS4A6A, MS4A7, MSANTD3, MSI2, MT-CO2, MT-ND4, MT1H, MTERF4, MTF1, MTHFD1, MTMR2, MTMR9, MTNAP1, MTRF1L, MTURN, MUC4, MUC5AC, MUSTN1, MXRA7, MYBBP1A, MYBL1, MYF6, MYH1, MYL12A, MYLK3, MYO5B, MYO6, MYORG, MZF1, NAA20, NAA30, NAA50, NAALAD2, NAIP, NAMPT, NAP1L1, NAPSA, NBAS, NBPF20, NBPF4, NCBP2AS2, NCDN, NCF1, NCK1, NCKAP1, NCOA1, NCOA3, NCOR1, NDC1, NDFIP2, NDRG4, NDUFAF7, NDUFC1, NDUFS3, NECAP2, NEDD9, NEFH, NEMF, NENF, NES, NEXMIF, NFAT5, NFE2L1, NFIA, NFYA, NHSL1, NHSL2, NIFK, NIN, NINJ1, NIPA2, NIPAL2, NKTR, NLGN4Y, NLN, NLRP3, NLRP8, NME7, NMNAT2, NOTCH2, NOTUM, NOVA1, NOX5, NPAS3, NPBWR1, NPPA, NPTN, NR2F2, NR3C1, NR4A3, NRF1, NRXN2, NSD2, NSF, NSFL1C, NSMCE4A, NSUN6, NTAN1, NTN4, NTRK3, NUDCD2, NUDCD3, NUDT19, NUDT21, NUDT3, NUMA1, NUP98, NUTM2A, NUTM2B, NXPE3, OAS1, OAZ1, OAZ3, ODAD1, ODAD4, OGA, OLFML2A, OLIG3, OPA3, OR2A4, OR2L2, OR5L2, ORC3, ORC4, OSBP, OSBPL7, OSM, OSR1, OTUD1, OTUD4, OXR1, P2RY10, P2RY13, P4HB, PACRG, PAFAH1B2, PAFAH1B3, PAG1, PAH, PAIP1, PAK1IP1, PAK2, PALLD, PALM2AKAP2, PAM, PAM16, PANK3, PANX3, PAPOLA, PAPPA, PARD3, PARG, PARP4, PATE1, PATJ, PAX9, PBX1, PCDH1, PCDH10, PCDH20, PCDH9, PCDHB15, PCDHGB6, PCGF5, PCIF1, PCMT1, PCMTD1, PCMTD2, PCNA, PCYOX1, PDCD1LG2, PDCD2L, PDCL, PDE1C, PDE3A, PDE4D, PDE6C, PDE7A, PDHX, PDLIM3, PDZD2, PDZD8, PDZRN3, PEBP1, PELI1, PER1, PERM1, PERP, PET117, PEX1, PFKM, PGBD5, PGK1, PGLYRP2, PGM2, PGM3, PGS1, PHACTR2, PHACTR4, PHF11, PHF14, PHF20, PHF20L1, PHF21B, PHF23, PHF3, PHGR1, PHKB, PHLDA1, PHLDB2, PHTF1, PHYKPL, PI4KB, PIAS3, PICALM, PIDD1, PIGQ, PIGV, PIK3R4, PIKFYVE, PIP5K1A, PITHD1, PITX2, PIWIL2, PKLR, PLA2G12A, PLA2G4B, PLAGL1, PLAGL2, PLCB3, PLCXD2, PLD1, PLEKHB2, PLEKHM3, PLEKHS1, PLK2, PLOD2, PLPP5, PLS3, PLXDC2, PLXNA1, PLXNA4, PM20D2, PMAIP1, PML, PMP22, PNISR, PNMA1, PNMA2, PNN, PNPLA3, PNPLA8, POC1B-GALNT4, POLD3, POLI, POLR2A, POLR2B, POLR2D, POLRMT, POMGNT1, POMK, POPDC1, POSTN, POT1, PPFIA1, PPFIBP1, PPHLN1, PPIF, PPIP5K2, PPM1A, PPM1D, PPM1K, PPP1CB, PPP1R13L, PPP1R1B, PPP2R5E, PPP4R3B, PPP6R2, PPP6R3, PRAG1, PRB1, PRB4, PRDM1, PREPL, PRH1, PRIM1, PRKAB1, PRKAG2, PRKCH, PRKCSH, PRMT8, PRNP, PROX1, PRPSAP2, PRR15, PRR4, PRSS12, PRXL2B, PSD3, PSG9, PSIP1, PSMB2, PSMC2, PSMC6, PSMD1, PSME3, PSMG1, PTBP3, PTEN, PTGDR, PTGER3, PTGER4, PTGES3, PTK6, PTP4A2, PTPMT1, PTPN11, PTPN12, PTPN14, PTPRA, PTPRB, PTPRC, PTRHD1, PTS, PURA, PVR, PWWP2A, PXDN, PXDNL, PYROXD1, PYY, QSER1, QSOX1, QTRT2, R3HCC1L, RAB10, RAB11A, RAB11FIP2, RAB23, RAB24, RAB27B, RAB28, RAB38, RAB3GAP1, RAB3GAP2, RAB8B, RABEP1, RABL2A, RABL2B, RABL6, RAC3, RAD21L1, RAD51C, RAD54B, RAI1, RAI14, RANBP6, RANBP9, RAP1GDS1, RAP2A, RAP2C, RAPGEF2, RASA1, RASA4, RASA4B, RASGEF1C, RASGRP2, RASL12, RASSF6, RB1CC1, RBBP9, RBL2, RBM17, RBM25, RBM33, RBM34, RC3H1, RC3H2, RCHY1, RDH10, RECQL, RELCH, RELL1, RENBP, RERE, REST, RET, RETNLB, RETREG1, REV1, REV3L, RFC3, RFC5, RFK, RFX3, RFX4, RGL1, RGR, RHOB, RHOT1, RIC3, RIGI, RIMBP2, RIN2, RIOX2, RIPK4, RIT1, RLIG1, RNASEL, RND3, RNF11, RNF112, RNF128, RNF13, RNF144B, RNF145, RNF146, RNF207, RNF208, RNF214, RNF43, RNFT2, RNMT, RNPC3, ROCK1, ROR2, RORB, RPA2, RPAP2, RPH3AL, RPL36A, RPL36A-HNRNPH2, RPL8, RPRD2, RPS2, RPS24, RPS6KA3, RPS9, RPTN, RREB1, RRM2, RRP12, RRP15, RSAD2, RSRC1, RTCA, RUFY2, RUVBL1, RWDD4, RYR1, S100A8, S100A9, S100B, SACK1D, SALL3, SAMD10, SAMD14, SAMD9, SAMD9L, SAMSN1, SAP30BP, SAP30L, SARAF, SARDH, SASH1, SAT1, SBNO1, SBSPON, SC5D, SCAF11, SCAMP5, SCEL, SCGB3A1, SCLT1, SCN8A, SCNN1A, SCRN3, SDAD1, SDC2, SDC4, SDF4, SDHA, SDHC, SDR16C5, SEBOX, SEC11C, SEC22A, SEC22B, SEC23B, SEC24D, SEC31A, SEC63, SECISBP2, SEL1L2, SEL1L3, SELENOP, SEMA4G, SEPHS1, SEPSECS, SERF2, SERP2, SERPINA1, SERPINB1, SERPINB12, SERPINB13, SERPINB2, SERPINB3, SERPINB6, SERPINB9, SERTAD2, SESN3, SEZ6L, SF3B3, SFT2D3, SGSH, SH3PXD2A, SH3TC2, SHH, SHPK, SHROOM3, SIPA1L1, SIPA1L2, SIRPD, SIRPG, SKAP2, SKIL, SKP1, SLAIN1, SLAIN2, SLC11A1, SLC12A6, SLC15A4, SLC16A1, SLC16A11, SLC16A4, SLC1A4, SLC24A3, SLC25A1, SLC25A12, SLC25A14, SLC25A16, SLC25A3, SLC25A36, SLC25A43, SLC25A47, SLC27A4, SLC27A5, SLC29A4, SLC2A3, SLC2A5, SLC30A9, SLC35A3, SLC35B3, SLC35C1, SLC35E3, SLC35F3, SLC35F6, SLC35G1, SLC37A1, SLC38A2, SLC38A7, SLC44A3, SLC4A1AP, SLC4A4, SLC60A1, SLC67A2, SLC6A15, SLC6A20, SLC6A5, SLC6A8, SLC71A1, SLFN13, SLIT2, SLIT3, SLK, SLX4, SMAD1, SMAD2, SMAD5, SMAGP, SMC4, SMCHD1, SMDT1, SMIM13, SMIM14, SMPD1, SMR3A, SMR3B, SNAPC3, SNED1, SNRPA1, SNRPB, SNX1, SNX13, SNX16, SNX19, SNX2, SNX24, SNX3, SNX8, SNX9, SOAT1, SOCS5, SON, SORBS2, SOWAHC, SOX13, SOX6, SOX7, SP100, SP110, SP2, SP4, SPA17, SPACA4, SPAG1, SPAG9, SPART, SPATA13, SPATA18, SPATA24, SPEF2, SPHK2, SPIC, SPINK5, SPINK7, SPIRE1, SPIRE2, SPMIP2, SPOCK3, SPOPL, SPRING1, SPTAN1, SPTBN1, SPTLC1, SREK1IP1, SRF, SRGAP1, SRGAP2, SRP68, SRSF12, SRSF2, SSBP1, SSR3, SSTR5, SSUH2, SSX3, ST13, ST3GAL3, STAB1, STAG1, STARD10, STEAP4, STIM2, STIMATE, STIMATE-MUSTN1, STK24, STK26, STK35, STK38L, STK39, STN1, STON2, STRBP, STRN, STRN3, STX11, STX1B, STX3, STX6, STX7, STXBP1, STXBP4, SUB1, SUCLA2, SUCLG1, SUFU, SUN5, SUOX, SUPT7L, SV2B, SVOP, SVOPL, SWAP70, SYAP1, SYN1, SYNCRIP, SYNRG, SYPL2, SYT12, SYT16, SYT6, SYTL3, SYTL4, TAB3, TACSTD2, TAF13, TAF1C, TAF1D, TAF3, TAF9B, TAL1, TANC1, TANC2, TAOK1, TARDBP, TARS1, TARS2, TAS2R14, TAS2R3, TASOR, TAX1BP1, TBC1D15, TBC1D20, TBC1D22B, TBC1D30, TBC1D32, TBCD, TBX5, TCAF2, TCAIM, TCF4, TCHP, TCOF1, TCP1, TCP11L2, TEFM, TEK, TENT5A, TENT5C, TEP1, TES, TET2, TEX10, TEX2, TFAP2C, TFCP2L1, TFPI, TFRC, TGFBR1, THAP1, THBD, THRA, THRAP3, THRSP, THSD4, THY1, TIAL1, TIAM1, TIFA, TIGD4, TIMM17A, TIMM23, TIMM8B, TIMMDC1, TIMP3, TIPRL, TIRAP, TJP1, TJP2, TLE4, TLE5, TLK1, TLR10, TLR4, TM4SF1, TMCO1, TMCO5A, TMED7, TMED7-TICAM2, TMED8, TMEFF2, TMEM106B, TMEM108, TMEM127, TMEM161B, TMEM167A, TMEM178B, TMEM185B, TMEM232, TMEM43, TMEM45B, TMEM50A, TMEM50B, TMEM53, TMEM67, TMEM87A, TMEM94, TMEM97, TMF1, TMOD3, TMPRSS11B, TMTC1, TNFAIP8, TNFRSF10D, TNFRSF19, TNFSF10, TNK1, TNNT3, TNRC18, TNXB, TOB1, TOMM40, TOMM70, TOPORS, TOR1AIP1, TOR1AIP2, TP53BP1, TP53I11, TP53TG5, TP73, TPH1, TPK1, TPM3, TPM4, TPP2, TPPP, TPRKB, TPSAB1, TPSB2, TRA2B, TRABD, TRAPPC10, TRAPPC13, TRIB3, TRIM2, TRIM36, TRIM37, TRIM51, TRIM6, TRIM8, TRIP12, TRIQK, TRMT1L, TRPA1, TRPC4, TRPC4AP, TRPM1, TRPM5, TRPV1, TRPV6, TSPAN10, TSPAN17, TSPAN3, TSPAN6, TSPAN9, TSSK2, TTC17, TTC22, TTC3, TTC39C, TTC7A, TTC9, TUBB3, TUBB6, TUFT1, TUT1, TWF1, TXK, TXNDC9, TXNL4A, TXNL4B, TYMS, UACA, UBA6, UBAP2, UBAP2L, UBE2D1, UBE2E2, UBE2F, UBE2G1, UBE2G2, UBE2H, UBE2W, UBE3B, UBL3, UBL7, UBR1, UBR3, UBR5, UBXN4, UCHL5, UCK1, UFL1, UGCG, UGP2, UGT1A1, UGT1A10, UGT1A4, UGT1A6, UGT1A8, UGT1A9, UHMK1, ULBP1, ULBP2, ULK4, UNC50, UNC5B, UNG, UPB1, UPF2, UPF3B, USP31, USP34, USP38, USP48, USP53, UTP18, VAMP7, VAPA, VCPKMT, VGLL3, VHL, VIPR2, VN1R3, VNN1, VPS26A, VPS28, VPS36, VPS37A, VPS41, VPS4B, VPS54, VRTN, VSIG10L, VSX1, VTA1, VTN, WASL, WDFY2, WDR12, WDR3, WDR33, WDR37, WDR49, WDR72, WDR76, WDR77, WDR97, WEE1, WFDC3, WIPF2, WIPI1, WNT3, WNT6, WNT7B, WSB1, WSB2, WWC2, WWOX, WWP1, WWP2, WWTR1, XAF1, XRN1, YAP1, YES1, YIPF4, YIPF6, YKT6, YME1L1, YOD1, YTHDC1, YTHDF3, YWHAQ, YWHAZ, YY1AP1, ZAR1, ZBED2, ZBED3, ZBTB10, ZBTB2, ZBTB20, ZBTB35, ZBTB4, ZBTB42, ZBTB8A, ZC3H11A, ZC3H14, ZC3HAV1, ZC4H2, ZCCHC7, ZCCHC9, ZDHHC11, ZDHHC14, ZDHHC18, ZDHHC20, ZDHHC21, ZDHHC8, ZEB1, ZEB2, ZER1, ZFAND2A, ZFAND5, ZFHX2, ZFHX3, ZFTRAF1, ZG16B, ZHX1, ZKSCAN1, ZMAT3, ZMYM3, ZMYND11, ZMYND15, ZMYND8, ZNF10, ZNF101, ZNF117, ZNF135, ZNF138, ZNF148, ZNF165, ZNF175, ZNF177, ZNF180, ZNF197, ZNF20, ZNF213, ZNF224, ZNF24, ZNF257, ZNF274, ZNF277, ZNF287, ZNF326, ZNF365, ZNF384, ZNF41, ZNF414, ZNF416, ZNF420, ZNF507, ZNF529, ZNF530, ZNF551, ZNF557, ZNF559-ZNF177, ZNF562, ZNF563, ZNF578, ZNF597, ZNF598, ZNF607, ZNF609, ZNF615, ZNF628, ZNF646, ZNF668, ZNF678, ZNF7, ZNF71, ZNF740, ZNF75D, ZNF770, ZNF775, ZNF776, ZNF777, ZNF787, ZNF804A, ZNF836, ZNG1A, ZNG1B, ZNG1F, ZNHIT6, ZNRF1, ZZZ3
